Source: Rummagene, which extracts columns of genes from supplementary tables. Genes are given as human symbols even where the study used another organism, and not in the table's order.

Genes (15): ELK4, ELF1, ETV5, ETS1, ERF, ETV1, SPDEF, ELF2, ERG, ETS2, ETV6, ELF4, ETV2, ELK3, ELK1
Column: BLOODA_ADV-2025-017705-mmc1.pdf-0-ELF3_ETV4

Paper: PMC12874306
